Source: Rummagene, which extracts columns of genes from supplementary tables. Genes are given as human symbols even where the study used another organism, and not in the table's order.

Genes (10): ASXL1, CEBPA, CREBBP, FAT1, RUNX1, SETBP1, SF3B1, TET2, TP53, U2AF1
Column: cjh-38-12-1012.nxml--本研究_511例
Caption: 2．基因突变谱系：全部511例MDS患者中，共检测到83个突变基因。突变频率最高的10个基因详见**表1**  中国骨髓增生异常综合征（MDS）患者与西方MDS患者基因突变频率排序比较SF3B1TET2SRSF2ASXL1DNMT3ARUNX1U2AF1TP53EZH2IDH2

Genes (10): ASXL1, DNMT3A, RUNX1, SF3B1, SRSF2, STAG2, TET2, TP53, U2AF1, ZRSR2
Column: cjh-38-12-1012.nxml--Haferlach等
Caption: 2．基因突变谱系：全部511例MDS患者中，共检测到83个突变基因。突变频率最高的10个基因详见**表1**  中国骨髓增生异常综合征（MDS）患者与西方MDS患者基因突变频率排序比较SF3B1TET2SRSF2ASXL1DNMT3ARUNX1U2AF1TP53EZH2IDH2

Genes (10): ASXL1, DNMT3A, EZH2, IDH2, RUNX1, SF3B1, SRSF2, TET2, TP53, U2AF1
Column: cjh-38-12-1012.nxml--Papaemmanuil等
Caption: 2．基因突变谱系：全部511例MDS患者中，共检测到83个突变基因。突变频率最高的10个基因详见**表1**  中国骨髓增生异常综合征（MDS）患者与西方MDS患者基因突变频率排序比较SF3B1TET2SRSF2ASXL1DNMT3ARUNX1U2AF1TP53EZH2IDH2

Paper: PMC7342197
